Gene lists read by software from the paper's tables and supplementary files (Rummagene). Names were converted to human gene symbols, whatever the organism studied; row order is not kept.

Genes (285): ABHD17A, ACE, ACOT11, ACR, ACSM2B, ADA, ADAMTSL2, ADAT1, ADGRE3, ADH1B, ADRA1B, AHNAK2, ALDH3A1, ALDH3A2, ALPL, ANKFN1, ANKRD16, ANKRD17, ANKRD60, ANO9, ANPEP, ARID3A, ASH2L, ASIC4, ATE1, ATG9A, ATXN7L1, AUTS2, BANP, BCLAF1, BTBD2, C14orf39, C1QTNF9, C1orf167, CANT1, CAVIN3, CCDC177, CD163L1, CD300LF, CDIN1, CENPN, CENPQ, CHST15, CHSY3, CMIP, CNNM2, CNTNAP3, COL6A2, CSMD1, CSNK2A3, CUBN, CUX2, CYP2D6, CYP2E1, DCAF6, DCTN4, DES, DGKI, DHX8, DISP2, DNAAF9, DNAH10, DPH1, DPP3, DYSF, EBF3, EGR3, EIF3F, EIF5B, ELFN1, ENTPD8, ESPL1, FAM209B, FBN3, FEM1C, FIBCD1, FIZ1, FLG, FLVCR2, FSCB, FZD3, GABRD, GARIN5B, GCKR, GNS, GOLGA8B, GSTT2B, GYPE, GZMB, HECTD1, HEPN1, HLA-A, HNRNPF, HOXB7, HRNR, HTR2A, IFITM2, IGFBP7, ILF3, JPH3, KAT6A, KBTBD8, KIAA0753, KIF19, KIF2B, KLF12, KLF9, KLK7, KRTAP10-10, KRTAP10-7, KRTAP12-2, LAMC3, LCE1C, LILRA2, LIPC, LMNB2, LRRC4, LRRC8A, MAP2K3, MCHR1, MEF2A, MEGF6, MEIKIN, METTL15, MMRN2, MMS19, MON1B, MTUS1, MUC16, MUC3A, MUC4, MYH7, MYO15A, MYOM2, NBPF11, NEBL, NGDN, NID2, NIPBL, NLRP14, NPIPB15, NR2F2, NTRK3, NUDT7, NUP88, NXN, NXPH1, OPA3, OR10G3, OR10H5, OR11L1, OR1A2, OR1S1, OR2K2, OR2T12, OR2T8, OR51A2, OR52B6, OR52E2, OR52I1, OR5T2, OR7A17, OR7G2, OR8D4, OXER1, OXGR1, PALD1, PANK1, PCDH8, PCDHB8, PDCD11, PDE2A, PDE4DIP, PERM1, PHYHIPL, PITRM1, PKD1L1, PLAT, PLEKHG7, PLIN4, PLPP7, PM20D1, PNLIP, PNLIPRP1, PNPLA3, PNPLA5, POLE, POLR3K, POM121, POTEI, PPCDC, PPL, PPP1R12C, PPP1R1A, PPP2R5E, PRAMEF19, PRDX5, PRKCH, PRLHR, PRR22, PSG1, PTPRD, PURB, RANBP6, RBM15, RBM47, RDH8, RFX1, RHPN2, RNF170, RNF19B, RSPH3, SALL3, SALL4, SDHAF1, SEC22A, SEC61A2, SERPINB2, SH2B3, SHC2, SIDT1, SIRPB1, SIRPG, SIRT7, SIX1, SLC12A2, SLC35D3, SLC35F1, SLC38A6, SLC47A2, SLC67A1, SLC71A1, SMG1, SNAP29, SOX30, SPATA31F1, SPRR2D, SPRYD4, SRD5A1, SRSF5, SRSF6, STAB1, SYNC, SYNE3, SYT16, TBC1D4, TENM2, TEP1, TET1, TEX10, TLCD2, TLR1, TLR3, TMC1, TMC3, TMEFF2, TMEM132C, TPTE, TTN, TXNDC2, UBASH3B, UCK1, UNC5A, UQCRFS1, USP20, USP8, VWC2, WDFY4, WRAP53, YDJC, YTHDF2, YY1, ZBTB39, ZNF148, ZNF189, ZNF280A, ZNF382, ZNF462, ZNF469, ZNF534, ZNF565, ZNF567, ZNF57, ZNF703, ZNF77
Column: 12967_2020_2407_MOESM2_ESM.xlsx-Table_S1A_356_SNV-Gene_refGene
Caption: was performed using segmented copy-number profiles generated from whole-exome sequencing using the SegSeq algorithm [**2**]  Additional file 2: Table S1. A. 356 exonic SNV matched with TCGA-COAD on dbSNP Ids in PDOX-LM models. B. 36 Recurrent mutations in PDOX-LM models. C Somatic mutation rates in PDOX-LM models. D Cancer Cell Fractions rates; E. Discordant mutation between xenografted and donor liver metastases. A–E related to Figs. 3 and 5

Genes (19): APC, ARID1A, ARID2, AXIN2, BRAF, CTNNB1, ERBB3, FBXW7, KRAS, MSH3, MSH6, NRAS, PIK3CA, POLE, RNF43, SMAD2, SMAD4, TCF7L2, TP53
Column: 12967_2020_2407_MOESM2_ESM.xlsx-Table_S1B_Recurent_mutations-Gene_refGene

Genes (1474): AAAS, AADAT, AASS, ABAT, ABCA10, ABCA13, ABCA3, ABCA4, ABCA8, ABCB1, ABCB5, ABCC11, ABCC12, ABCC5, ABCC8, ABCD2, ABCE1, ABCF1, ABCF2, ABCG2, ABHD16A, ACAN, ACER3, ACRBP, ACRV1, ACSM6, ACSS3, ACTBL2, ACTR2, ACTR6, ACYP1, ADAM2, ADAM22, ADAM9, ADAMTS1, ADAMTS12, ADAMTS14, ADAMTS17, ADAMTS20, ADAMTS3, ADAMTS9, ADARB1, ADCY1, ADCY10, ADCY8, ADGRD1, ADGRE1, ADGRE2, ADGRF5, ADGRG7, ADGRL1, ADGRL2, ADGRL3, ADNP, ADRA1A, ADRB1, AFF4, AGAP2, AGPAT1, AGPAT3, AGTPBP1, AHCY, AICDA, AJUBA, AKAP12, AKAP13, AKAP6, AKR1C3, ALDH1L2, ALLC, ALOX15B, ALX4, AMER3, AMIGO2, AMN1, AMPH, AMY2A, ANAPC1, ANGPTL1, ANK2, ANKHD1-EIF4EBP3, ANKMY2, ANKRD1, ANKRD26, ANKRD30B, ANKRD34B, ANKRD35, ANKRD7, ANKS1B, ANO2, ANO4, ANO7, ANP32E, APC, APH1B, APLP1, APOB, AQP3, ARC, ARCN1, ARHGAP10, ARHGAP12, ARHGAP15, ARHGAP35, ARHGAP9, ARHGEF11, ARHGEF25, ARMC2, ARMH3, ARNT, ARPIN-AP3S2, ARPP21, AS3MT, ASAP1, ASB10, ASB5, ASCC1, ASPH, ASPM, ASTN1, ASXL2, ATG13, ATL1, ATM, ATP10A, ATP10B, ATP11B, ATP13A5, ATP1A2, ATP2A2, ATP2B1, ATP6V0D1, ATP8A2, ATR, ATRN, AVL9, AXDND1, B3GALNT1, B3GNT5, B3GNT9, BAG6, BAGE, BBS12, BBS7, BCAM, BCAS3, BCL9, BECN1, BFSP2, BHLHE40, BICC1, BIRC6, BLMH, BLTP3A, BMP3, BMP7, BMPER, BNC2, BPIFB1, BRCA2, BTAF1, BUB1B, C10orf53, C12orf76, C1QTNF3, C1QTNF9B, C5, C8orf34, C9, CACNA1C, CACNA1I, CACNA2D1, CACNA2D3, CACNG3, CACNG7, CADPS2, CALD1, CALHM6, CAMK1, CAMSAP2, CAMTA1, CARD6, CARMIL1, CASC3, CASP1, CATSPER4, CAV1, CBFA2T3, CBLN2, CC2D2A, CC2D2B, CCDC121, CCDC15, CCDC180, CCDC181, CCDC73, CCDC83, CCN4, CCR3, CCT3, CD180, CD1E, CD2, CD22, CD300E, CD33, CD58, CD5L, CD96, CDC14C, CDC25B, CDC27, CDC73, CDCA2, CDH10, CDH11, CDH12, CDH16, CDH2, CDH20, CDH24, CDH8, CDH9, CDK1, CDK17, CDK4, CDK5RAP2, CELF4, CEMIP, CENPC, CEP170, CEP250, CEP350, CEP57, CEP70, CEP78, CFAP206, CFAP20DC, CFAP251, CFAP299, CFAP46, CFAP54, CFAP58, CFAP70, CFHR1, CH25H, CHD4, CHD9, CHIT1, CHL1, CHMP1A, CHMP2B, CHRNA4, CHRNA6, CHST13, CHUK, CILP2, CKM, CLCA1, CLEC14A, CLEC16A, CLEC2D, CLEC4D, CLN5, CLNS1A, CMTM2, CMYA5, CNBD1, CNDP1, CNGA4, CNGB1, CNNM1, CNPY2, CNRIP1, CNTN1, CNTN4, CNTN5, CNTNAP4, CNTRL, COBLL1, COL10A1, COL11A1, COL11A2, COL15A1, COL1A2, COL21A1, COL4A1, COL4A4, COL5A1, COMMD3-BMI1, COPG1, COPS3, COX15, COX5B, CPA2, CPA5, CPA6, CPB2, CPED1, CPN2, CPNE1, CPNE2, CPNE8, CR1, CR1L, CR2, CRADD, CREBBP, CRISPLD1, CRTAC1, CRTAP, CRY1, CSE1L, CSMD1, CSMD3, CSPG4, CSPP1, CST11, CTC1, CTNNA3, CTU1, CUBN, CUL5, CUL9, CUX1, CUX2, CUZD1, CXCL8, CXCR2, CYP19A1, CYP2C19, CYP2C9, CYP4X1, CYP8B1, CYSTM1, CYTH3, DAAM2, DCBLD2, DCDC2, DCHS1, DCHS2, DCLK1, DCSTAMP, DCTN1, DCXR, DDX10, DDX11, DDX42, DDX50, DDX60L, DENND2A, DENND2D, DENND4A, DENND4C, DENND5A, DGKB, DHRS12, DHX57, DICER1, DIO1, DISC1, DISP1, DKK2, DLGAP2, DMAC2, DMC1, DNAAF8, DNAAF9, DNAH1, DNAH11, DNAH2, DNAH5, DNAH7, DNAH8, DNAH9, DNAJB11, DNAJC21, DNAJC28, DNAJC5B, DNHD1, DOCK2, DPF2, DPY19L1, DRC11, DRD1, DSC3, DSEL, DSG2, DSP, DSPP, DST, DSTN, DSTYK, DTX3L, DUOX2, DUSP22, DYNC2H1, DYRK2, DYSF, EDEM1, EDIL3, EDN3, EDRF1, EEF1A1, EFCAB5, EGFLAM, EHD1, EIF2D, EIF3I, EIF5B, ELP2, EMC4, EMILIN3, EML5, EMSY, ENPP1, ENTPD2, ENTREP1, EPB41L1, EPHA3, EPHA6, EPHA7, EPO, EPS8L3, ERBB2, ERCC6, ERG, ERI1, ERICH6, ERO1B, ESCO2, ESR2, ESRP1, ESRRG, ESYT1, ETS2, EVC2, EXOC2, EZH2, F13A1, F13B, F5, FABP3, FAM13B, FAM167A, FAM170A, FAM204A, FAM20A, FAM234B, FAM43A, FAM50B, FAS, FASLG, FASTK, FASTKD4, FASTKD5, FAT1, FAT2, FAT3, FAT4, FBN1, FBN3, FBP1, FBP2, FCAR, FCER1A, FCGR3B, FCN1, FCRL3, FDPS, FER, FERRY3, FEZF2, FHOD3, FICD, FKBP15, FKBP6, FKBP7, FLI1, FLRT3, FLT3, FLT3LG, FOXF2, FOXK1, FOXN4, FOXO1, FRAS1, FREM2, FRMD3, FRMD4A, FRMPD1, FSHR, FSIP2, FUT6, GAB1, GABRA5, GABRA6, GABRR1, GARNL3, GAS2L3, GCC2, GCH1, GCM1, GCN1, GDF2, GDF9, GEMIN5, GFRA1, GGCT, GGTLC1, GIPC3, GJA1, GLI2, GMPPB, GOLGA4, GOLGA5, GOLGA6L2, GON4L, GPC5, GPR139, GPR149, GPR156, GPR161, GPR17, GPR84, GRAMD1C, GRB10, GRIN2A, GRIP1, GRK3, GRK7, GRM6, GRM7, GRM8, GRPEL2, GSK3B, GTPBP4, GUCY1A1, GUCY2C, GYS2, H2BC15, HABP2, HAL, HAS2, HCAR2, HDLBP, HEBP2, HELB, HEMGN, HERC6, HES4, HEXA, HEXB, HFM1, HGFAC, HHIPL2, HINFP, HIPK3, HLA-DMA, HLA-G, HM13, HMCN1, HMGCLL1, HMGCS1, HOOK3, HOXA3, HR, HS6ST1, HSD17B13, HSPA12A, HSPH1, HTR1F, HTR6, HTRA3, HTRA4, HTT, HYDIN, IBTK, ICA1L, ICE1, IFNB1, IFT80, IGFBP3, IGSF10, IGSF6, IL11RA, IL12B, IL17RC, IL18RAP, IL20RA, IL2RB, IL31RA, IMMP2L, IMPG2, INCA1, INPP5D, INTS1, IPO8, IQCE, IQCJ-SCHIP1, IQGAP2, IRAK4, ISLR2, IST1, ITGB1, ITGB4, ITIH3, ITPR1, ITPRIPL2, ITSN1, JKAMP, JMJD1C, JPH4, JRKL, KANSL1L, KAT2B, KATNIP, KBTBD2, KCNC1, KCNC2, KCNC3, KCND2, KCNH6, KCNH7, KCNH8, KCNJ6, KCNK1, KCNK6, KCNMA1, KCNN4, KCNQ5, KCNT2, KCTD21, KCTD4, KDM4D, KDM4E, KIAA0513, KIAA0825, KIAA1191, KIAA1217, KIAA1755, KIAA1958, KIF11, KIF13A, KIF16B, KIF20B, KIF27, KIF2B, KIF5A, KIF9, KLF10, KLHL1, KLHL22, KLK7, KMO, KRABD3, KRAS, KRT20, KRT40, KRT6B, KRT79, KRT80, KRTAP13-1, KRTAP19-8, KRTAP24-1, KRTAP9-4, LAMA2, LAMA5, LAMB4, LARS2, LATS1, LAYN, LCE3E, LCE4A, LCLAT1, LCMT1, LCOR, LDHAL6A, LENG9, LGI2, LHX3, LHX8, LIN9, LIPE, LIPJ, LIPN, LMNTD1, LMTK3, LMX1A, LONRF2, LOXL4, LRFN5, LRP2, LRRC1, LRRC37A3, LRRC47, LRRC52, LRRC66, LRRN3, LRTM1, LTA4H, LUZP2, LVRN, LYLDT1, MAGI2, MAK, MAML3, MAN1A1, MAN2A1, MANSC1, MAP1A, MAP2K4, MAP3K5, MAP4K5, MAPK10, MARCKS, MAST1, MAST4, MCF2L2, MCM5, MCM8, MCOLN1, MDGA2, MED8, MEF2A, MEIOC, MEX3A, MFNG, MFSD6, MGA, MIA2, MKI67, MLIP, MLLT6, MMP15, MMP16, MMP7, MON2, MOS, MOV10L1, MPRIP, MR1, MROH2B, MRPL46, MS4A6A, MSH4, MSX1, MT1A, MT1E, MTBP, MTCL2, MTCL3, MTDH, MTMR10, MTR, MTREX, MTRF1L, MUC16, MUC4, MUC5B, MX1, MYADM, MYCBPAP, MYH13, MYLK2, MYO10, MYO16, MYO18B, MYO1H, MYO3A, MYOT, MYPN, NAA38, NACA2, NAV1, NAV3, NBAS, NBEA, NBPF1, NBPF10, NCAM1, NCCRP1, NCKAP5, NCOA3, NDNF, NDUFAF5, NDUFAF6, NEB, NEBL, NEDD9, NEK10, NES, NFKB2, NFKBIL1, NFKBIZ, NGDN, NIBAN2, NLGN1, NLRP3, NLRP5, NLRP6, NMUR2, NOC3L, NOL11, NOL4, NOL4L, NOL6, NOS3, NOTCH1, NOTCH4, NPAT, NPR3, NPTX1, NR3C2, NRSN1, NRXN1, NRXN3, NTAQ1, NTN1, NUDT1, NUFIP1, NUGGC, NUP133, NUP188, NUP205, NUP214, NUP98, NWD1, NXN, NXNL2, NXPE3, OBSCN, ODAD4, ODF2, OLFM1, OLFM2, OLIG3, ONECUT2, OR10V1, OR12D3, OR13C3, OR2AK2, OR2K2, OR2L3, OR4C11, OR51A4, OR51A7, OR51I1, OR5AR1, OR5F1, OR5K2, OR5L1, OR6Y1, OR7D2, OR8U8, OR9K2, OTOF, OTOGL, OTOP2, OTULIN, P2RY6, PACC1, PACRG, PAF1, PAPPA, PAPSS2, PARP4, PATE2, PAX6, PAXBP1, PAXX, PBK, PCDH9, PCDHAC2, PCDHB3, PCDHB7, PCDHB9, PCDHGC5, PCGF5, PCLO, PCSK2, PCSK7, PDGFRA, PDHA2, PDLIM1, PDS5B, PDZRN4, PGAP1, PGK2, PGLYRP2, PHAF1, PHF20, PHF21B, PHRF1, PIAS1, PIEZO2, PIGO, PIK3R1, PIK3R5, PIKFYVE, PIP4P1, PIP5K1A, PITPNB, PIWIL1, PJVK, PKD1L1, PKD2L2, PKHD1L1, PKLR, PLAT, PLAU, PLCG2, PLCZ1, PLD1, PLEKHF1, PLEKHF2, PLEKHG1, PLEKHG5, PLEKHO2, PLS1, PLSCR2, PLXNC1, PM20D1, PML, PNLIPRP2, POC5, PODNL1, POLE, POM121, POP1, POPDC3, POTEC, POU4F1, PPARD, PPFIA1, PPIG, PPME1, PPP1R21, PPP2R3A, PPP4C, PPT2, PRAMEF2, PRC1, PRDM10, PRDM5, PRDX3, PRELID3A, PRICKLE1, PRKAR2B, PRKCD, PRKCH, PROP1, PROX1, PRP4K, PRPF18, PRPF40B, PRPH2, PRR27, PRRC2C, PRSS12, PRSS35, PRSS55, PRTG, PRXL2A, PSG2, PSG9, PSMA2, PSMB1, PSMD2, PSMD4, PSME1, PSME3IP1, PTBP2, PTCD2, PTK2, PTPN1, PTPN12, PTPN4, PTPN7, PTPRB, PTPRJ, PTPRN, PTPRO, PTPRR, PTPRZ1, PTX3, PUS7L, PXDN, PXDNL, QPCT, QRFPR, QRSL1, R3HCC1L, RAB11A, RAB11FIP3, RAB37, RAB3C, RAB3GAP2, RAC3, RAD1, RALA, RALGAPB, RALGDS, RAPGEF4, RASA1, RASA2, RASSF3, RAVER1, RB1, RBAK, RBBP4, RBM26, RBM27, RBM43, RBM8A, RBMS1, RBMS3, RCL1, RDH10, REG1A, REN, RERE, RET, REXO1, RFPL3, RFWD3, RFX3, RFX4, RGS16, RGS22, RGS5, RGS7, RGS7BP, RHOT1, RIC1, RICTOR, RIMBP2, RIOK1, RMND1, RMP64, RNASE11, RNF123, RNF133, RNF144B, RNF167, RNF168, RNF17, RNF214, RNF24, RNF25, RNF34, RNLS, ROPN1B, ROS1, RP1, RPAIN, RPAP2, RPL10L, RPN2, RPP25L, RRM2, RRP1B, RSL1D1, RSPH6A, RTL6, RUFY3, RUNDC3B, RUNX1T1, RXFP1, RXRG, RYR1, RYR3, SACS, SAMD13, SAMD15, SAMD9, SARS2, SBF1, SCAF1, SCAF11, SCAF4, SCAMP3, SCARA3, SCIN, SCN10A, SCN3A, SCN3B, SCN4A, SCN5A, SCN7A, SCN8A, SCNN1A, SDAD1, SDK1, SEC14L1, SEC14L3, SEC16A, SEC23IP, SEC24B, SEC61A2, SEC62, SECISBP2L, SEL1L3, SELP, SEMA3D, SEMA6C, SEMG2, SERINC3, SERPINA6, SETX, SH2D2A, SH3PXD2B, SHB, SHISA2, SHKBP1, SHOX2, SIGLEC1, SIGLEC11, SIGLEC7, SIPA1L3, SIRT1, SIX4, SLC10A2, SLC12A5, SLC15A1, SLC16A8, SLC16A9, SLC17A4, SLC17A8, SLC18A3, SLC22A10, SLC24A5, SLC25A2, SLC25A23, SLC26A3, SLC2A1, SLC30A8, SLC32A1, SLC41A2, SLC43A2, SLC44A3, SLC4A5, SLC4A8, SLC5A7, SLC6A13, SLC6A18, SLC6A5, SLC7A13, SLC7A9, SLC9A4, SLC9B2, SLC9C2, SLCO1B1, SLCO1B3, SLCO3A1, SLCO4C1, SLCO5A1, SLCO6A1, SLIT2, SLIT3, SLITRK1, SLITRK5, SLX4, SMAD4, SMAGP, SMCO1, SMG7, SMYD2, SNED1, SNRPN, SON, SORCS1, SORCS3, SOX17, SP140L, SPAG1, SPAG17, SPAM1, SPATA17, SPATA31D1, SPATA31H1, SPATA6, SPEF2, SPG11, SPINK5, SPP1, SPPL2A, SPSB1, SPTBN4, SPTY2D1, SPZ1, SRD5A2, SRGAP1, SRGAP3, SRGN, SRP72, SRPRA, SRRM4, SSPN, ST8SIA1, STAC, STMN3, STON2, STRIP2, STX11, STX1A, STXBP5L, STXBP6, SULT6B1, SUPT6H, SYCE1, SYCP1, SYNE1, SYNPR, SYT10, SYT15, SYT17, SYTL3, TAAR1, TACO1, TANK, TAS2R10, TASOR, TASOR2, TBC1D3F, TBC1D9, TBCE, TBX3, TBX5, TCERG1L, TCHH, TCHHL1, TEC, TENM2, TENM4, TET1, TEX15, TEX26, TFAP2A, TFB1M, TGFB2, THAP9, THOC6, THSD7A, TIAL1, TIAM1, TIMM21, TJP1, TLE4, TLR10, TLR4, TLX3, TM6SF2, TMCC1, TMCC2, TMCO6, TMEM128, TMEM14C, TMEM169, TMEM243, TMEM61, TMEM62, TMEM63C, TMPRSS11D, TMPRSS13, TMPRSS15, TMTC1, TNFRSF1A, TNXB, TOGARAM1, TOMM70, TOP2B, TP53, TP53BP2, TPD52L1, TPR, TPRX1, TPTE, TRA2A, TRA2B, TRAM1L1, TRAPPC12, TRIM13, TRIM28, TRIM29, TRIM41, TRIM48, TRIM67, TRIM72, TRIM9, TRIO, TRIOBP, TRIP11, TRMT5, TRPA1, TRPC1, TRPC4, TRPM6, TRPS1, TRPV1, TRPV4, TSHZ3, TSLP, TSPAN32, TSSK4, TTC23L, TTC32, TTC7B, TTLL2, TTN, TUB, TUBB1, TUBB8, TUBGCP2, TUBGCP3, TUBGCP5, TULP1, TWIST2, TXK, TXNDC11, TYRO3, U2SURP, UACA, UBAP2, UBC, UBE2H, UBE2O, UBE4B, UBXN1, UBXN11, UNC13D, UNC45A, UNC45B, UNC5C, USB1, USF3, USH2A, USO1, USP10, USP24, USP25, USP34, USP43, USP44, USP53, UTP3, UTRN, UTS2B, VCAN, VIRMA, VMP1, VPS13A, VPS18, VPS33A, VPS50, VWA3A, VWA3B, VWA8, VWC2, WAC, WASF1, WASHC2C, WDR37, WDR45B, WDR70, WDR86, WDR93, WFDC8, WNK1, WNT5B, XIRP1, XIRP2, XPOT, YTHDC2, ZAN, ZBTB11, ZBTB5, ZC3H12C, ZC3H15, ZCCHC4, ZCCHC7, ZDBF2, ZDHHC5, ZEB1, ZFAND3, ZFC3H1, ZFHX3, ZFHX4, ZFP28, ZFP36, ZFP42, ZFP90, ZFYVE1, ZFYVE16, ZFYVE26, ZHX1, ZHX3, ZKSCAN7, ZNF107, ZNF112, ZNF117, ZNF133, ZNF14, ZNF160, ZNF180, ZNF224, ZNF23, ZNF235, ZNF236, ZNF248, ZNF25, ZNF254, ZNF256, ZNF28, ZNF286A, ZNF292, ZNF300, ZNF311, ZNF331, ZNF333, ZNF34, ZNF347, ZNF425, ZNF431, ZNF432, ZNF470, ZNF471, ZNF473, ZNF479, ZNF485, ZNF491, ZNF492, ZNF512B, ZNF518A, ZNF528, ZNF529, ZNF536, ZNF546, ZNF549, ZNF560, ZNF567, ZNF578, ZNF585B, ZNF589, ZNF592, ZNF600, ZNF606, ZNF609, ZNF610, ZNF613, ZNF652, ZNF662, ZNF664, ZNF667, ZNF676, ZNF713, ZNF718, ZNF732, ZNF761, ZNF765, ZNF766, ZNF780B, ZNF790, ZNF791, ZNF804A, ZNF814, ZNF829, ZNF841, ZNF846, ZNF860, ZNF91, ZNF92, ZNG1B, ZNRF4
Column: 12967_2020_2407_MOESM2_ESM.xlsx-Table_S1D_CCF_pairs-locus

Genes (13): ALDH3A1, APC, EIF5B, IGFBP7, LAMC3, MEGF6, MUC3A, RNF19B, SIRPB1, TET1, TLR1, TLR3, ZNF565
Column: 12967_2020_2407_MOESM2_ESM.xlsx-Table_S1E_Discortant-Gene_refGene

Paper: PMC7291745
